Paper: PMC5613006
Source: Rummagene, which extracts columns of genes from supplementary tables. Genes are given as human symbols even where the study used another organism, and not in the table's order.

Column: 41598_2017_10461_MOESM6_ESM.xls-Kinetochore-Symbol
Caption: Dataset 5
Genes (8): CENPB, CENPE, CENPI, CENPL, CENPM, CENPX, NDC80, SPC25
